Source: Rummagene, which extracts columns of genes from supplementary tables. Genes are given as human symbols even where the study used another organism, and not in the table's order.

Genes (13): AKAP12, FECH, C4BPA, HLA-DRB4, ACTA2, H1-0, TAGLN, RPL27, CD3G, DUSP14, DEPDC7, CENPK, UBE2O
Column: ijms-17-00305.nxml--Unnamed_0
Caption: following ischemic stroke [32] resulting from our comparative core network analysis are summarized in **Table 2**  Potential miRNA and methylation regulations in early CE stroke pathophysiologyLowered levelAKAP12DUSP14FECHH1F0TAGLNUBE2ORPS4Y1*SPP1*C4BPACD3GDEPDC7Elevated levelRPL27ACTA2CENPKHLA-DRB4

Paper: PMC4813168
